Paper: PMC9995291 (part 1 of 4)
Gene lists read by software from the paper's tables and supplementary files (Rummagene). Names were converted to human gene symbols, whatever the organism studied; row order is not kept.

Column: mmc7.xlsx-Table_S7_added_survival_table-gene
Caption: groups of tumor cells using The Cancer Genome Atlas ENZ treatment-naive prostate adenocarcinoma cohort (**Table S7**)  Table S7. Survival analysis showing all the genes both significant and not significant
Genes (805): SLC25A10 ATG5 ABLIM3 ZNF681 JDP2 CRTC3 HIBCH MAFB ATM ACSL3 RHBDF1 TMBIM6 MPDZ PTK2B XRCC3 YTHDC1 CIT PI4K2B FSCN1 MYBPC1 ZFP36L1 FRYL CDC25C CDC123 ANKH ELK4 SAFB ZNF556 PKNOX2 SPATS2L EPPK1 TMEM116 GSTA2 MMP16 HIP1 CAPN9 PDE10A KLK3 CMC1 UNC5B PRSS23 NCOA1 EPB41L4B TBC1D2B SLC19A2 EEF1A1 HADHA PDLIM5 P2RX5 VPS13A PREX2 CADM2 ASTN1 DIAPH2 SLC43A1 RAB11FIP4 TMEM161B TCEA3 RUNDC3B ADAMTS3 PMS1 MCM10 DGCR8 BCAT1 VAV3 PCYOX1 TMED3 PSD3 RAN CDC7 PIGW SIPA1L2 WNK1 OR51E2 FZD4 SKA1 MLLT3 ONECUT2 DMBX1 PANX2 UTRN CAMK1D HBEGF KIF13B UBE2D2 MYO10 WASF2 CKB SH3GL3 ACTN4 BDP1 CCDC18 WSB1 RFC3 CEP250 KHDC1 ICA1L FAM110B TMEM45A ERC2 CRYM PPP2R5E ZNF737 STXBP5L ZNRF1 LONP2 GPD2 SERP1 GLYATL2 BCKDK GPRIN2 AGTPBP1 RAB31 NFIB RASEF DAXX TJP1 C1orf116 DCP2 CLINT1 RUNX1 CFAP418 PYCR2 SLC22A3 SMYD2 NFASC CD9 OPRK1 LRBA CBLC STEAP2 SLITRK3 SWAP70 IQGAP3 PRPF19 PPARG RAD23A DNMT3A PPA2 RALGPS2 SLC1A5 SH3BP4 CHD4 TBC1D4 PTPN11 SOD3 RBPMS ATP6V0D1 ZSCAN18 SF3B3 DLD RGMB INSIG1 NXN ABCC4 AHDC1 SLC30A1 ZNF506 STEAP1 PGAM5 TNFRSF1A EHF INO80C RHOC NHERF1 SLC45A3 GLYATL1 DEPDC1B ZNF776 AIFM1 EDA PSAT1 BANP NEURL1B RCC1 TPD52 FAM13A THRAP3 LRP8 NRARP IL6R MGST3 HOXA10 NDUFC2 ZNF844 MAP3K10 KCNK5 ANAPC1 CNBD1 AKR1A1 C1GALT1 CCDC80 PRKCH PPP4R2 BICD1 HRH2 UCK2 ZNF253 AIDA EGFR MAP4K4 NCAM2 DUSP4 HIRIP3 RMI1 ENOX1 ARHGAP29 RPL22L1 AMOTL1 IMPA2 NCOA5 PDE4D BCAR1 EXOC4 ELF3 THRB USP9Y ALCAM MAST4 ENAH ERI3 ZNF274 TMEM40 MYRIP GNG12 AK5 FGF13 ID3 CREBBP CNTLN ATP6AP2 BCOR PICALM CLEC7A MACROD1 FNIP2 NMNAT3 EFNA5 TMEM38B IRX4 GNAI1 CCNJL H2AC8 PTGR1 AHNAK ARHGAP22 ECHS1 CHRAC1 TTC39B ERAP2 DSTN MYO5C TTC9 SLC35B1 SGSM1 AGBL4 CAMTA1 ACTL6A GNB1L DUSP8 SSBP3 CSGALNACT1 ZNF337 RCC2 FNTA TRIM24 PPIF ADRM1 DDX60 CRAT SIPA1L1 MBNL1 ENC1 ZNF43 WLS TRPM4 CCNG1 ZNF671 BMI1 MRPL15 ZNF491 TUSC1 RASSF3 SLC38A1 ZMYND11 PRUNE2 PLEKHA1 MLKL PGM2 ST6GALNAC1 MYH9 KCTD3 ZNF665 NR4A2 EPHX1 LXN ADAP2 SEMA6A GRIN3A LANCL2 ZNF644 LAP3 RALGAPA2 TOR3A TMEM45B PHTF2 TMEM87A SNRPE ZNF814 BPNT2 PTPRJ KCNK1 RAPGEF5 CPSF3 HTATIP2 NDRG1 GPR158 ETV1 LMTK3 PGK1 RGL1 HES1 ALDH9A1 KLHL35 DDX55 C1orf21 FAM174B POGK SDC1 ZNF85 PHLDB2 CRYAB KLHL29 PLCB4 RRAS2 SAP18 TMPRSS6 VASN MYO1F ZBTB20 TLE3 ZFP28 SLC25A37 PTGS1 PRIM2 KPNA3 ABLIM1 GPD1L ADARB2 PEG3 MIS12 ERH DTNA MAP1LC3A UBN1 OLA1 TRA2B SYNE2 PCNT FAM107B LBR UGT2B15 DEGS1 C2orf72 NEDD4L MRPL50 C17orf58 KLHDC2 FABP3 ATF3 TNS1 SASH1 EML2 DTNBP1 PRKACB CHPT1 CSF1 RAB3A ZNF677 PDGFA CDKN2C LIN7A CCM2 ELAPOR2 PAQR4 SDCCAG8 SLC41A2 NAV1 KIF7 SERGEF ALDH1A3 ARID1B MAGEA10 NFKB1 SLC2A4RG UGT2B10 NAALADL2 METAP2 P4HB HERC5 CKAP4 ESRRG CISD2 LUZP2 SQSTM1 IDH2 ASRGL1 SPOCK1 NCAPH PREX1 VKORC1L1 ENDOD1 AGR2 TOP2B SLC29A1 IRS1 KCNN2 DERA ST3GAL4 EFNA1 IVD EIF4E3 IL1RAPL1 PIK3R3 BMPR1B GOT1 H1-5 MRPS33 VTCN1 CASP6 HMX1 SRP9 CDC42EP1 GGT1 CNGB3 MAPK15 CBFA2T2 LAMA3 TFPI GPR160 PAK3 RFX3 CYP4B1 DNMT1 TTC7B FAM111A NRXN1 CDK5RAP2 ZNF92 C1orf35 SERPINB6 ASAH1 ECHDC1 TLK1 CDK19 FOXQ1 FBXL17 CD55 PDCD6 PRCC PTPRR ATP2B1 GSDMC NDUFA12 SFT2D2 ZNF625 DIO1 MRAS ZNF552 PARK7 YPEL2 CEBPD MRPS6 C16orf89 U2AF2 GTF2I POLR2B ADAMTSL3 CCHCR1 SSBP2 GPATCH2 CORO2A CTNNA3 ZNF586 SCCPDH INTS7 MRPS34 PCDHGA5 GLI3 SLC30A7 HS6ST1 GPRC5C PCID2 E2F1 DBI MAPK6 ZNF385A TNFAIP2 ARL6IP6 FYRD1 ZBTB7B PCSK6 TRIOBP PSMD11 DHFR C1orf53 EIF3I DHX9 HERC3 ARFGEF1 ARHGAP6 GNAS KLF9 ADRB2 ST3GAL1 TFEB PRKG2 BCL7C GFUS NDUFAF3 ZNF502 ARF1 MACROH2A1 STIM2 UQCRC1 AKT1 FAR1 ABHD2 PEBP4 TNFRSF10B EMP2 NDUFAF2 PTP4A1 ILF2 TOP1 CAST COPS6 GPT CDC42EP4 PKD2L2 SP3 FAIM RALY BRI3BP GPD1 POC1A NETO1 RCCD1 RECQL NCOR2 PTGFR ZIK1 FAM111B SGK2 SERTAD4 ERICH1 ABCC1 NAALAD2 APRT EPHB4 RALYL HMGCS2 TTC1 PTPN9 HCFC1 SH3RF1 BHLHE40 ZBTB16 RASSF5 CCDC91 CXXC5 RPUSD4 IGF1 PHF19 PPP2R1B ST6GAL1 PRKAR2A BAMBI TDP1 ATP6V0E1 GJB1 GOLIM4 TNFSF10 HNRNPF ATF5 MAP2K1 SPATA13 SSU72 DPYSL2 IFTAP JAG1 TMEM165 NLGN1 MAPKAPK2 SPC25 ANKRD11 RNF114 IMMT IER5 AADAT EIF4EBP1 AKR1C1 MID1 KLF15 KCNMA1 CDC25A YWHAZ AUTS2 NT5DC2 CADPS2 EPHA3 ZBBX KRT6C FASTKD4 TXLNA ANP32B CBLN2 AFF3 MITF QTGAL MAN1A2 RAPGEF3 BUB3 MME GPT2 ADD3 MBNL2 MRPS30 NR2F6 IGF1R PPARGC1A YEATS4 VAC14 SMO TERF1 PRSS16 NT5C C4orf46 FAM20C SCP2 LPAR3 CDC27 LHX9 JUND BEX1 MYCBP2 TP53I11 AP2B1 NXF1 QRICH2 SYT7 QSOX1 ANGPT2 NUP93 PPM1H ACTB LHX2 RPH3AL H4C16 PRDM4 CFDP1 RANBP3L JAK2 GALNT7 RYR2 ANK1 NUP205 FASTK FASN DSG2 PERP NR2F1 LPGAT1 HGD LSM4 MMP15 CILK1 ATAD3A OSBPL3 TPBG NPEPL1 FADS1 DOCK10 TSPYL1 MELK PRKG1 CDC14B IQGAP2 IPO9 LIMCH1 BBS4 PRKD1 PRPF39 APOBEC3B DHX15 MFSD6 ZMAT3 GSTK1 RAB3B SAT1 VGLL4 H2AJ ZNF846 NSA2 PRR5 PRKDC EGLN3 ZNF555 LTBP1 ARHGAP26 FBXO34 ARID5B SEC14L2 TPM3 ANK3 SBF2 BEND4 PRRT3 AP1S1 DDB2 ZNF385B GULP1 NUDT4 SNRPB AKR1C3 IFNAR1 PFN1 SIPA1 HSP90AA1 SMC2 RBPJ EXPH5 MKNK2 ASPH MYO1E CCDC150 MDN1 MAST1 AMOTL2 JUN REXO2 TLE1 LLGL2 SMC6 CWF19L2 CCDC83 SH3TC1 DNASE2B NFIX IRF6 PAG1 BHLHE41 JARID2 TNPO1 SS18 TXNRD2 RFC2 RFX7 LRFN2 VPS35 ADRA2C PLCB1 DNAJC1 PTPRK H3-3A REEP1 CCDC93 FURIN SRGAP3 FOLH1 RELN PER2 LRRC45 CENPF PECR USP1 NUFIP1 CDYL CDH26 GLRX2 LFNG RAB36 DNAJB1 AHCTF1 UAP1 TTR SRGAP2 GNAQ PARD3 KLHL1 SPIRE1 NDFIP1 OPTN DDX53 RNF41 ARPC2 ZNF880 CNKSR3 DST RUVBL1 VCF2 GOLPH3 PDZRN3 MYOZ1 EFR3A

Column: mmc4.xlsx-initial_induced-gene_name
Caption: different gene signature sets which represent bi-directional effects of epigenetic regulations on gene expression (**Table S4**)  Table S4. Signature gene sets with bi-directional epigenetic regulations
Genes (533): ATP6V0E1 ELAPOR2 ZNF337 SLC25A37 JDP2 ZNF737 NCOR2 GTF2I ZNF586 TUSC1 SBF2 ZNF814 ZNF665 KLHL29 PAK3 SIPA1 HERC5 NFIB ZMYND11 GSTK1 PDGFA ADGRG6 AADAT LXN NLGN1 GRIN3A FBXL17 INSIG1 DDX60 IL1RAPL1 CFAP418 SPOCK1 UGT2B10 PARD3 TERF1 GPT VAC14 LHX2 PPARGC1A ADRA2C ECHDC1 ABLIM1 EIF4EBP1 SMYD2 PPP4R2 SNORC NAV1 ABCC1 MDN1 H2AJ NRXN1 POLR2B RALGAPA2 ENOX1 MLLT3 ZNF274 ABLIM3 RFC3 NSA2 EXOC4 ARF1 RPUSD4 LUZP2 TNFAIP2 ZBTB16 RNF41 HIP1 ZIK1 ZNF555 IMPA2 FAM13A ACTN4 OPRK1 OSBPL3 AKT1 MAPKAPK2 LRRC45 CWF19L2 AGBL4 SMIM10L2A LANCL2 EFNA1 FNTA FYB2 ARHGEF25 LIN7A MRPS34 EML2 SGK2 TFEB NAALAD2 CNTLN PRKDC TMEM38B PSD3 REXO2 TBC1D4 SMIM3 PCYOX1 ELF3 P2RX5 PEG3 SQSTM1 QSOX1 APRT ANGPT2 GLYATL2 LRBA FABP3 CKAP4 PRKG1 NCAM2 BHLHE41 STEAP2 COQ8A RELN NFASC BRI3BP TMEM161B MGST3 ADAMTSL3 MRPS6 U2SURP SSU72 SLITRK3 DUSP4 IRS1 FAM111B PARK7 INTS7 BDP1 CCNG1 NCOA1 FAM111A ZNF385B RFX3 MRAS DPH6 JUN PRKG2 JUND RNF114 ANKH GNAQ ZNF625 TTC1 FYRD1 ADGRV1 MID1 CSF1 AP1S1 PRUNE2 TNFRSF10B IL6R GNAI1 MAFB ZNF506 KHDC1 ELK4 CLINT1 ZMAT3 AGTPBP1 PCNT ARHGAP26 SMO IGF1R BCAR1 P4HB CYP4B1 SMIM14 TBC1D2B CAPN9 MRPS33 ADAMTS3 MAPK15 CRAT LRP8 CDC14B PRAG1 GLYATL1 PEBP4 ERI3 FASTKD4 FSCN1 SCP2 MAGEA10 MYCBP2 SLC2A4RG LONP2 TBC1D30 SELENOF SSBP2 H4C16 PGK1 CAST EFR3A ADRB2 SLC43A1 KCNN2 STXBP5L PTPN9 SAFB ATF3 NUP93 CD55 INO80C VPS13A RTRAF DHFR RFX7 TTC39B PECR SLC22A3 ST3GAL4 CSGALNACT1 SLC45A3 ZNF385A ERC2 GPD1 DDX53 CFAP69 ZSCAN18 LPAR3 ZNF846 TMEM45A MAP4K4 LIMCH1 RAB3B ANK1 GNAS ASRGL1 WSB1 NECTIN3 ZFP36L1 SMIM20 MTCL1 KIF7 HERC3 ICA1L CADM2 EPHA3 MACROH2A1 PCDHGA5 BUB3 LLGL2 JAK2 HOXA10 CD9 IQGAP2 DSTN ESRRG WNK1 ARPC2 NFIX GOT1 MYRIP HMX1 CADPS2 GPATCH2 MLKL H1-5 AGO4 MNMIP1 FNIP2 CCDC93 ALDH1A3 SLC1A5 C1orf21 FAR1 PTGS1 LHX9 ANK3 TXNRD2 GLI3 ADARB2 PPIF QTGAL PRPF19 DSG2 CMC1 PRAC1 RRAS2 MITF PRR5 ZNF776 GUCY1A1 PPA2 SSBP3 TJP1 KLHL35 C4orf46 BCOR ERAP2 ZNF681 TLE3 SLC19A2 FOLH1 BPNT2 AMOTL2 PRPF39 PLGRKT PPP2R1B EDA TPBG HIBCH PKM RASSF5 RYR2 MMP16 MAP2K1 ZNF880 CBLN2 NUDT4 KLHDC2 C17orf58 CNGB3 CILK1 CCDC91 ERVMER34-1 NT5C BHLHE40 ZNF728 GPR158 NAALADL2 C2orf72 VASN FAM174B TLK1 RALYL LMTK3 DNAJC1 MRPL50 PRKD1 TLE1 AUTS2 ETV1 TRPM4 ZNF552 MS4A8 PKD2L2 LTBP1 NDUFA12 TFPI TTR ABHD2 SH3GL3 CRYM VGLL4 CBLC RPL22L1 SLC30A1 SLC30A7 KLHL1 MPDZ ZNF502 BEND4 AIDA RCCD1 MYO1E VWA8 EEF1A1 TSPYL1 OR51E2 NETO1 GNB1L ATP6V0D1 RAPGEF5 PICALM PTPRJ NDFIP1 BBS4 PDLIM5 CNBD1 SPART SH3RF1 RAB11FIP4 BICD1 USP9Y ST6GALNAC1 PKNOX2 AFF3 CDK19 ARHGEF26 PDZRN3 TMEM165 ACSL3 UNC5B TP53I11 CNKSR3 SCCPDH DHX9 MBNL2 JARID2 RGMB PCID2 BCAT1 SWAP70 MME CTNNA3 MAPK6 ZNF677 GULP1 ZNF671 ARID5B TPD52 PSAT1 PREX2 TNS1 TTC7B CORO2A EPPK1 C1orf116 LBR UTRN AK5 THRB UAP1 DIAPH2 FOXQ1 ENDOD1 SIPA1L2 RUNDC3B ARFGEF1 KCNK5 RAB36 ATP6AP2 PXYLP1 RAB31 KCNMA1 PRRC2C DUSP8 RGL1 SEC14L2 H2AC8 CCDC83 TMEM87A IRF6 MAP1LC3A SCAF11 RASSF3 BAMBI ERICH1 HDGFL3 YWHAZ GLRX2 PDE4D MYBPC1 GLMP CCNJL ATP2B1 NDUFAF2 KLF9 ABCC4 GPRIN2 OLA1 SGSM1 METAP2 PLCB1 PMS1 TMEM45B GALNT18 PRRT3 TMEM245 EPB41L4B NDRG1 NEDD4L ZNF85 DNMT3A H3-3A STEAP1 ERH ZNF556 PIK3R3 EPHX1 PTPRR KIF13B MBNL1 RANBP3L ZNF844 SPIRE1 PTK2B ZNF730 EHF EXPH5 ZNF491 LFNG NR4A2 ZFP28 ST3GAL1 ZNF253 ATM ASTN1 PTGFR AHDC1 JAG1 CEBPD NMNAT3 EVA1B KLK3 MAST1 EIF3I RASEF NRARP ACTB TENT5A ALCAM NR2F1 PHLDB2 PER2 EGFR MACROD1 SERGEF AGR2 MYO1F GPD1L MRPS30 DNASE2B ASAH1 ZNF43 PANX2 CRTC3 VTCN1 CKB SERP1 SASH1 CFAP91 GOLPH3 EFNA5 ST6GAL1 DEGS1 PPM1H PRKACB BMPR1B

Column: mmc4.xlsx-initial_induced-gene_id
Genes (537): GPT DSG2 VWA8 PANX2 GNB1L CCDC91 CEBPD RUNDC3B ZNF502 RGMB ARHGEF26 LTBP1 HERC5 CMC1 EXPH5 GOT1 LANCL2 CFAP69 CNGB3 PRAC1 CRTC3 CSF1 LRRC45 JAG1 MRPS34 GOLPH3 ARPC2 UTRN SLC30A7 TBC1D30 CBLN2 QTGAL ARF1 MS4A8 PDGFA TMEM245 P2RX5 IL6R RAB31 H2AC8 ZNF43 SERP1 PRUNE2 TENT5A MLLT3 SGSM1 TBC1D4 DDX53 PRKD1 PRRC2C SQSTM1 ZBTB16 DHFR SLC22A3 FAM13A ST6GAL1 ACTB PCID2 LLGL2 ADRA2C CFAP91 RFX7 CILK1 TMEM165 NAV1 H1-5 BCAR1 PER2 PTPN9 KHDC1 ZIK1 AADAT NEDD4L TSPYL1 U2SURP MAPK15 RASSF3 NECTIN3 MRPS30 RPUSD4 GPRIN2 RNF41 CNKSR3 ARFGEF1 EML2 TMEM45A ZNF556 STEAP1 OR51E2 HOXA10 PDE4D TPD52 RASEF TNFAIP2 TMEM161B SMIM14 RNF114 ELF3 NFIB MDN1 DSTN ARHGAP26 IQGAP2 FAR1 NR4A2 NETO1 RYR2 ZNF385A PHLDB2 CAPN9 ANK1 ZSCAN18 ASRGL1 ZFP28 MACROD1 ABLIM3 ABCC1 SSU72 PRKDC C2orf72 H3-3A CCNG1 LPAR3 MPDZ ERH CCNJL DEGS1 GNAS SPIRE1 INO80C HIBCH RCCD1 PKD2L2 MLKL HIP1 RTRAF CNBD1 JUND ANK3 FOXQ1 AFF3 GLI3 TLE3 PMS1 CCDC93 EPHA3 LONP2 AK5 OPRK1 TERF1 PPP2R1B MRAS MBNL1 SEC14L2 GPATCH2 CDK19 DUSP8 BEND4 ACTN4 CFAP418 ZNF844 LRBA RGL1 ADGRG6 EFNA5 CAST CLINT1 PTPRJ BCOR DPH6 JAK2 THRB ST3GAL1 ICA1L BDP1 TUSC1 SCCPDH HMX1 KCNN2 CKB PTPRR NCOR2 TJP1 PDZRN3 MITF VPS13A PRAG1 EXOC4 EVA1B DNMT3A ANKH ZNF506 NSA2 HDGFL3 SMIM20 PPM1H GLYATL2 RANBP3L P4HB PRKG2 SLC45A3 ADGRV1 SAFB DNASE2B SNORC NCAM2 TTC7B MMP16 SH3RF1 FYRD1 PLCB1 KLHL1 ZNF491 LIMCH1 BHLHE41 KLHDC2 ATP6V0E1 STEAP2 ERICH1 MNMIP1 NUDT4 VTCN1 LMTK3 MAGEA10 PREX2 PCDHGA5 ENDOD1 DHX9 ATP6V0D1 NRARP AKT1 ATP6AP2 FABP3 C1orf21 EFNA1 PIK3R3 MBNL2 NRXN1 IGF1R SLC2A4RG SBF2 TNS1 TMEM38B IL1RAPL1 LBR IRS1 BUB3 UGT2B10 DUSP4 SLITRK3 SWAP70 SLC30A1 SMIM10L2A GNAQ MAPKAPK2 PSD3 TNFRSF10B ADARB2 IMPA2 SLC19A2 ZNF586 STYXL2 EPPK1 ZNF677 MYCBP2 ZNF814 PRR5 WNK1 SMO MARCHF3 JDP2 JUN GLYATL1 AHDC1 TFPI BHLHE40 AGBL4 LHX9 TP53I11 ZNF681 APRT REXO2 FNIP2 ALDH1A3 EPB41L4B ELK4 GSTK1 PGK1 ZMAT3 ST3GAL4 FAM111B ATF3 IRF6 ENOX1 NUP93 PEG3 VAC14 SLC25A37 DIAPH2 CD55 AUTS2 VASN GULP1 MAP4K4 SELENOF RAB36 RRAS2 EIF4EBP1 ZNF552 GPD1L CRAT ADRB2 ABLIM1 PPARGC1A FBXL17 AGR2 CRYM ELAPOR2 SERGEF MYO1F CKAP4 OSBPL3 TXNRD2 ACSL3 SLC43A1 GLRX2 PPA2 DNAJC1 PPP4R2 BAMBI SSBP3 ERC2 FASTKD4 RELN CDC14B SMYD2 PSAT1 CCDC83 SIPA1L2 H4C16 NAALAD2 SGK2 NFASC MID1 CTNNA3 CBLC EGFR MGST3 ESRRG ZNF625 MYRIP PRPF19 INSIG1 CNTLN RAPGEF5 NT5C EEF1A1 DDX60 C17orf58 SCAF11 METAP2 RALYL ERVMER34-1 KIF13B ZNF671 NDFIP1 ZNF385B ARHGEF25 BRI3BP TRPM4 ADAMTS3 MAST1 GPD1 PCNT PXYLP1 PICALM CD9 TLE1 TPBG MAPK6 MRPL50 ANGPT2 RASSF5 C1orf116 TTC1 RPL22L1 ERAP2 MTARC1 ZNF555 FNTA PRKACB GLMP EFR3A LRP8 VGLL4 TTR NCOA1 MME PTGS1 ARID5B KCNK5 PKNOX2 QSOX1 TMEM45B MRPS6 GNAI1 ZNF880 ZNF730 ADAMTSL3 KCNMA1 H2AJ MAFB MACROH2A1 TTC39B LIN7A ZNF737 RFX3 ZNF776 TLK1 NAALADL2 MYO1E SLC1A5 UNC5B YWHAZ WSB1 RFC3 KIF7 MYBPC1 FAM111A KLHL29 PECR ZNF728 ASTN1 CORO2A GRIN3A PRRT3 BCAT1 AGO4 CADPS2 COQ8A LUZP2 PLGRKT HERC3 NLGN1 RAB3B TBC1D2B INTS7 NDUFA12 KLK3 ABCC4 AIDA SMIM3 ECHDC1 SASH1 ZFP36L1 USP9Y POLR2B BMPR1B KLF9 PDLIM5 GUCY1A1 SIPA1 STXBP5L FYB2 PEBP4 CYP4B1 CADM2 LFNG FSCN1 CWF19L2 ZNF665 PCYOX1 ETV1 SCP2 NDRG1 RAB11FIP4 ST6GALNAC1 BPNT2 ZNF274 ALCAM NDUFAF2 ZNF337 MAP1LC3A ZNF846 AMOTL2 PKM ZNF85 MTCL1 PTGFR PPIF LOC122513141 ZNF253 C4orf46 EIF3I RALGAPA2 JARID2 PTK2B SH3GL3 FAM174B AGTPBP1 ERI3 GALNT18 KLHL35 PRKG1 LXN MAP2K1 LHX2 SPOCK1 PARK7 PARD3 UAP1 AP1S1 SSBP2 TFEB NR2F1 EPHX1 EHF ABHD2 ZMYND11 ASAH1 MRPS33 PAK3 GPR158 ATM EDA ATP2B1 BICD1 GTF2I SPART OLA1 TMEM87A CSGALNACT1 BBS4 NMNAT3 PRPF39 NFIX FOLH1

Column: mmc4.xlsx-initial_induced-hgnc_id
Genes (536): SASH1 AGO4 GTF2I SH3RF1 ZNF555 LONP2 BDP1 NDFIP1 RANBP3L PLCB1 VPS13A UNC5B LXN CADM2 NDUFAF2 GLMP RFC3 FBXL17 PXYLP1 ARF1 H4C16 CCNJL PSAT1 PPP4R2 TTC39B FOLH1 LFNG EPB41L4B RNF114 PDZRN3 ARHGEF26 RASSF5 CNBD1 ENOX1 MYO1F ACSL3 KHDC1 EEF1A1 BBS4 CCNG1 NDUFA12 CD9 BMPR1B LLGL2 MBNL2 ECHDC1 DNASE2B CFAP418 STYXL2 RNF41 PER2 GUCY1A1 ELF3 KCNMA1 ALDH1A3 PHLDB2 SLC25A37 SMYD2 H2AJ CFAP69 STEAP1 CWF19L2 PRPF39 ERICH1 AGTPBP1 RPL22L1 ADAMTSL3 SERGEF PPP2R1B LHX2 KLF9 SH3GL3 MLKL ZNF880 MNMIP1 CSF1 APRT ZNF737 HIBCH NCOR2 RTRAF ASRGL1 EDA FOXQ1 ST6GALNAC1 PTPRJ HIP1 PPM1H LPAR3 STXBP5L HERC3 MAP1LC3A COQ8A DUSP8 TMEM161B PPIF ERVMER34-1 RAB3B MACROD1 MTARC1 SSU72 DSG2 CBLN2 UAP1 DHX9 FYRD1 ZNF85 IMPA2 BUB3 NSA2 SGK2 ADGRV1 PRKACB CEBPD USP9Y RGL1 EPHX1 SSBP2 PRKG2 PARD3 ERAP2 EGFR AGBL4 MMP16 NEDD4L ERH TENT5A MARCHF3 PECR PTPRR MYO1E TLE3 LHX9 MYBPC1 LRP8 LRBA PCDHGA5 RCCD1 STEAP2 TP53I11 PTK2B NRARP ABLIM3 PTGFR TLK1 REXO2 SGSM1 GLYATL1 C1orf116 ARHGEF25 SMIM14 CCDC93 TFEB ATM GNAS EFNA5 MID1 ADGRG6 IQGAP2 RUNDC3B ZNF625 DSTN PSD3 MGST3 ZNF502 FSCN1 SLC22A3 TMEM45B MAFB JUND ARPC2 CNKSR3 QSOX1 NCAM2 PKD2L2 TMEM245 SMIM10L2A FNTA PRR5 INTS7 TNS1 PTPN9 RGMB ZNF665 MAPK15 MAPKAPK2 SCAF11 PRRT3 ERC2 PEG3 CAPN9 MDN1 QTGAL FAM111A PMS1 INSIG1 ZNF556 P2RX5 MME NETO1 ASAH1 DIAPH2 CCDC83 EFR3A IRS1 PKM TPD52 CMC1 PCID2 ZNF671 DNAJC1 KLK3 ANK3 SSBP3 NUDT4 TRPM4 DDX53 MAST1 BHLHE41 ABCC4 SAFB GNB1L RAPGEF5 LANCL2 ATP6V0D1 ACTB SPART PRKG1 SLC43A1 TBC1D30 C4orf46 ZMAT3 SMIM20 ANGPT2 ZIK1 INO80C UGT2B10 ELK4 NR4A2 ZNF677 MRPS6 NFIX RFX7 FYB2 CLINT1 C1orf21 ST3GAL1 ANK1 TNFRSF10B SLC19A2 JAG1 VASN DNMT3A H2AC8 BRI3BP POLR2B NAV1 SQSTM1 ZNF681 AK5 OSBPL3 TTC1 CORO2A CADPS2 ZBTB16 CD55 ARHGAP26 TTR EXOC4 PARK7 FASTKD4 JDP2 TLE1 NECTIN3 AIDA ACTN4 NAALAD2 MRAS HOXA10 FAM13A OR51E2 GLRX2 DEGS1 FAM174B CNGB3 AKT1 PAK3 SNORC OPRK1 GPD1 H3-3A JUN AGR2 SPIRE1 ATF3 TERF1 ADRA2C TBC1D2B HERC5 ZNF253 TFPI MITF EXPH5 MAP4K4 GPR158 EPHA3 CRTC3 TUSC1 SELENOF ARFGEF1 EPPK1 PPARGC1A ATP6V0E1 SCCPDH NFIB IL1RAPL1 PRKDC RALYL MAPK6 PANX2 ADRB2 LMTK3 MAGEA10 RALGAPA2 ZNF814 NCOA1 BPNT2 PGK1 NR2F1 NUP93 GLYATL2 SLC1A5 MPDZ VAC14 ZNF844 FABP3 C17orf58 TMEM38B MTCL1 KCNN2 MBNL1 ABLIM1 PRPF19 WNK1 PRKD1 ZFP28 MACROH2A1 ALCAM TPBG IGF1R PDLIM5 CRYM TTC7B EIF4EBP1 ZMYND11 ZNF506 KIF13B SIPA1 BCOR RAB11FIP4 ZSCAN18 SIPA1L2 SERP1 GPD1L TNFAIP2 H1-5 TMEM45A BCAT1 P4HB RFX3 ZNF43 DHFR MRPL50 LUZP2 EML2 RPUSD4 HDGFL3 DPH6 ZNF776 ADAMTS3 VTCN1 SLC30A1 PPA2 MYCBP2 ANKH SLC45A3 GULP1 BAMBI CTNNA3 SWAP70 GPRIN2 CDC14B PKNOX2 UTRN ATP2B1 CFAP91 ICA1L EHF KIF7 BHLHE40 NLGN1 HMX1 MRPS34 ABHD2 IL6R ENDOD1 U2SURP SBF2 KCNK5 AADAT PRAG1 GPT ZNF274 GRIN3A WSB1 RAB31 TMEM165 PCYOX1 GNAI1 PICALM ZNF385B KLHL29 RASSF3 VGLL4 MRPS30 TXNRD2 JARID2 CBLC RAB36 ZNF586 SMIM3 PLGRKT FNIP2 BEND4 SCP2 CCDC91 KLHDC2 CKAP4 TMEM87A ERI3 PEBP4 NRXN1 NDRG1 NFASC PREX2 MLLT3 SLC2A4RG LBR TBC1D4 CSGALNACT1 AFF3 LTBP1 CKB LIMCH1 THRB ABCC1 PIK3R3 FAR1 ZNF846 RASEF AHDC1 YWHAZ PCNT ADARB2 AUTS2 NMNAT3 ARID5B PTGS1 SEC14L2 RELN GSTK1 EFNA1 LIN7A PRUNE2 KLHL35 RYR2 ZNF491 OLA1 EVA1B VWA8 BICD1 GOT1 DUSP4 SLC30A7 GPATCH2 ASTN1 SMO SLITRK3 DDX60 GALNT18 BCAR1 SPOCK1 PDGFA ESRRG CYP4B1 NT5C TJP1 PDE4D ZNF552 ZFP36L1 CILK1 ZNF728 MYRIP ST6GAL1 MAP2K1 ZNF730 IRF6 CAST ZNF337 AMOTL2 KLHL1 CDK19 NAALADL2 CRAT AP1S1 TSPYL1 ETV1 MS4A8 PRAC1 JAK2 ST3GAL4 RRAS2 FAM111B GNAQ C2orf72 EIF3I ZNF385A GLI3 ELAPOR2 LRRC45 METAP2 MRPS33 CNTLN PRRC2C GOLPH3 ATP6AP2

Column: mmc4.xlsx-persistent_initial-gene_name; mmc4.xlsx-persistent_initial-hgnc_id
Genes (428): KCNK5 LFNG PYURF AP2B1 RALY HMGCS2 DTNBP1 SGK2 PLPPR1 SYT7 HTATIP2 SMC6 APOBEC3B HIRIP3 ADD3 GPT RAB3A MAST4 SDHAF3 CAPN9 FASN ZNF644 ADAP2 SCAF11 RACK1 MBNL1 GJB1 CCHCR1 H3-3A ST6GAL1 CENPU AP1S1 TDP1 CIT CISD2 EGFR MAPKAPK2 STIM2 SMIM1 CDC25C SRGAP3 PTPRJ FAM107B EPHX1 RMI2 SLC29A1 ARHGAP29 ANAPC1 UTRN LAP3 PER2 BAMBI QRICH2 PCSK6 CTNNA3 SQSTM1 NUFIP1 CEP250 C1orf21 IFNAR1 CDK5RAP2 IGF1 TMPRSS6 U2AF2 HSP90AA1 FRYL MAP3K10 EIF4E3 TXLNA KRT6C USP1 PPP4R3A MKNK2 ARHGAP22 ECHS1 CDYL HMX1 BCAR1 CDH26 CENPF UBN1 PTGR1 ARL6IP6 SP3 CDC25A RUVBL1 SMYD2 VAV3 YTHDC1 MYH9 MBNL2 WASF2 ZMYND11 OPTN THRB ZNRF1 RMI1 DNAJB1 BEX1 ANP32B RCC1 ACTL6A CDC7 MRPS30 PYCR2 VCF2 ATG5 KCNK1 MFSD6 PTPN11 CD9 ASPH CHPT1 SH3RF1 SS18 SPATS2L NEURL1B SH3BP4 NDUFAF3 MAN1A2 NFKB1 SEMA6A ARHGAP6 NECTIN3 LPGAT1 ANK3 TOP2B FAIM SDC1 CCDC18 POGK ADGRV1 UGT2B10 QSOX1 AHNAK SDE2 AKR1C3 DERA MYOZ1 GALNT7 FAM20C RUNX1 LAMA3 MAP4K4 UCK2 SAP18 IMMT CHRAC1 DEPDC1B GNG12 CREBBP YEATS4 UQCRC1 TBC1D2B NXN NCAPH HIP1 BMI1 DST RECQL VKORC1L1 KLF15 AKR1A1 KCNMA1 PDE4D GGT1 NDUFAF2 NR4A2 RHBDF1 RUNDC3B CHD4 GLYATL2 SLC25A10 PPP2R5E GPD2 TRIM24 RBPMS PDE10A SRSF6 TRIOBP CAMTA1 KPNA3 DDB2 GOLIM4 SLC38A1 MMP15 SFT2D2 MELK RAPGEF3 SMIM20 C16orf89 IPO9 FADS1 CDKN2C DHX15 PERP RFX3 YPEL2 TMED3 HADHA COPS6 PRKAR2A SF3B3 REEP1 PGM2 DOCK10 EMP2 DIO1 IDH2 DEPTOR AKR1C1 AUTS2 CFDP1 TNS1 WLS FURIN PRSS23 GPT2 SOD3 TNFRSF1A RAN IFTAP DAXX RFC2 LRFN2 USP9Y ZBTB20 FBXL17 ADRM1 ENAH HS6ST1 NR2F1 NR2F6 ANKRD11 TPM3 SPATA13 ALDH9A1 TCEA3 E2F1 PSMD11 THRAP3 CILK1 AHCTF1 RHOC C1orf35 RBPJ IMPA2 TMEM40 TPBG KCTD3 C4orf46 CPSF3 DGCR8 INTS7 ZNF385A DHX9 TMBIM6 MACROH2A1 ATAD3A DPYSL2 TNFSF10 NHERF1 GFUS MYO10 VPS35 PRIM2 GSTA2 C1GALT1 PLEKHA1 PREX1 BCKDK DLD CBFA2T2 SERPINB6 MRPL15 SYNE2 NDFIP1 TNPO1 RAD23A ICA1L GLRX2 SPDL1 PRCC HBEGF NAV1 FGF13 ACTB TOP1 DTNA PDZRN3 ID3 P2RX5 JDP2 FASTK IER5 RALGPS2 PRKD1 CCDC150 PDCD6 SGO2 NFIX SQOR NT5DC2 TOR3A SNRPE MCM10 CAMK1D DCP2 HCFC1 SRGAP2 BANP FZD4 LXN ILF2 DMBX1 HES1 EGLN3 ECI1 LSM4 SERTAD4 FBXO34 CORO2A DDX55 TRA2B ECHDC1 XRCC3 UGT2B15 PTP4A1 GULP1 SLC35B1 SIPA1L1 CDK19 PHTF2 TNFAIP2 ARID1B ZNF92 ACSL3 IQGAP3 TMEM116 PFN1 ENOX1 PAG1 SNRPB NDUFC2 TTC9 LBR SKA1 PIGW UBE2D2 QTGAL CCM2 ELF3 EPHB4 RCC2 CASP6 ZBTB7B DNASE2B HNRNPF ATF5 CDC123 POC1A CDC42EP4 AIFM1 PLCB4 MIS12 ERI3 NCOA5 PAQR4 ACTN4 NPEPL1 PTK2B FAM110B SAT1 IVD WNK1 SPC25 RPH3AL MYO5C CRYAB IRX4 PTPRR PHF19 LRRC45 PPARG PANX2 RASSF5 BCL7C GNAI1 GSDMC ENC1 CCSER2 TENT5A GPRC5C HGD NEDD4L HRH2 CCDC80 PGAM5 CDC27 DNMT1 SLC41A2 SH3TC1 PI4K2B SRP9 ARF1 KLHL35 DBI PRKCH PRDM4 SLC30A1 NXF1 SMIM19 ONECUT2 PPIF CDC42EP1 CXXC5 PTPRK SDCCAG8 CLEC7A ZBBX SMC2 APRT C1orf53 GPR160 CERS6 NUP205 PRSS16 AMOTL1

Column: mmc4.xlsx-persistent_initial-gene_id
Genes (427): DAXX ANP32B RCC2 C1orf53 NUP205 HS6ST1 NHERF1 UTRN FRYL ERI3 ZNF644 MBNL2 TENT5A AMOTL1 STIM2 ACTN4 CDC25A TPM3 RCC1 PAG1 DNAJB1 TBC1D2B LFNG CDC7 ARHGAP29 USP9Y NEDD4L SLC29A1 CERS6 MFSD6 SS18 MAN1A2 LAMA3 CAMK1D SNRPB ELF3 HNRNPF ZNRF1 NT5DC2 CPSF3 SGO2 GOLIM4 CENPF RBPJ QTGAL JDP2 SMIM1 TDP1 GFUS SRSF6 RAN YEATS4 MAPKAPK2 PHTF2 GLRX2 KCNMA1 TMPRSS6 TNFAIP2 AKR1C3 SQSTM1 HES1 PTPN11 SCAF11 AHCTF1 KRT6C PPARG PSMD11 PER2 ZBTB7B GGT1 EPHX1 PLEKHA1 CLEC7A ICA1L FURIN HRH2 DNMT1 SQOR EIF4E3 HMX1 USP1 LRRC45 UGT2B10 DNASE2B SFT2D2 PTP4A1 UCK2 RAPGEF3 ADD3 PRKD1 CAMTA1 PCSK6 BANP SRGAP2 RUNX1 MRPS30 PGAM5 PHF19 CORO2A SEMA6A WLS PTK2B TRA2B DBI CDK19 DERA PIGW DPYSL2 ANAPC1 PTPRJ CRYAB LRFN2 CREBBP H3-3A UQCRC1 CXXC5 MBNL1 ZBBX SMYD2 ARHGAP6 RBPMS RUNDC3B DDX55 RPH3AL NXN C1orf21 YPEL2 DEPTOR CDC25C BCL7C ZNF92 PI4K2B SDHAF3 TNFSF10 KPNA3 RFX3 ID3 AP1S1 IFNAR1 NEURL1B SPDL1 MAP3K10 SAP18 NR2F1 ANK3 AIFM1 SPC25 SRGAP3 SERPINB6 CCM2 CEP250 HADHA DGCR8 THRB ANKRD11 FAM107B ALDH9A1 KCNK1 HCFC1 ARL6IP6 SLC30A1 FAM20C XRCC3 BEX1 SLC25A10 FAM110B PLPPR1 ACTL6A ONECUT2 TPBG GSDMC SRP9 FADS1 GPD2 ATAD3A MRPL15 MMP15 LSM4 HMGCS2 SERTAD4 SMIM19 CD9 ENOX1 SKA1 NDUFAF2 SMC6 MAST4 TNFRSF1A TRIOBP PRSS16 RUVBL1 SP3 CHD4 ST6GAL1 AHNAK NDUFC2 ENC1 CAPN9 AP2B1 GNAI1 FZD4 NR2F6 GPT UBN1 CDC42EP1 EPHB4 TMED3 NDFIP1 KCTD3 RACK1 HSP90AA1 DOCK10 PTGR1 CDC27 SDCCAG8 RAD23A CILK1 IMPA2 TCEA3 GJB1 LBR RALY LAP3 PRCC TMEM40 OPTN ATG5 NAV1 PPP2R5E ASPH CHPT1 BAMBI PTPRR SNRPE DTNBP1 CCDC80 POGK CCDC150 CCSER2 PANX2 NXF1 SPATS2L PLCB4 PPIF PDCD6 PRKCH PRKAR2A ECHDC1 MACROH2A1 IFTAP CBFA2T2 WNK1 HIP1 DST DDB2 SLC38A1 ZMYND11 NDUFAF3 SIPA1L1 PDE10A SYT7 PREX1 TMEM116 SH3TC1 CCHCR1 NR4A2 YTHDC1 MYH9 DHX15 CCDC18 C1GALT1 SOD3 RASSF5 BCKDK P2RX5 NCAPH GALNT7 UBE2D2 NUFIP1 CFDP1 RMI2 PAQR4 VPS35 PFN1 CDK5RAP2 QRICH2 SMC2 ARID1B FGF13 EGFR SAT1 PRIM2 SPATA13 SF3B3 PERP PRDM4 HIRIP3 MYO10 HBEGF PGM2 VAV3 RALGPS2 CENPU GNG12 REEP1 MAP4K4 NCOA5 IVD LXN IQGAP3 PDZRN3 FBXO34 AKR1A1 ACSL3 ADRM1 ADAP2 AUTS2 ARF1 NFKB1 GPRC5C GPT2 MKNK2 RFC2 IPO9 CISD2 RECQL C1orf35 U2AF2 SGK2 TTC9 MELK TOP2B PYURF NECTIN3 CTNNA3 MCM10 CIT SH3RF1 PYCR2 PRSS23 TOR3A DHX9 COPS6 LPGAT1 FASN SLC35B1 CDH26 IDH2 GULP1 C16orf89 WASF2 SDE2 TXLNA EMP2 ZNF385A CASP6 IMMT UGT2B15 TNS1 CDKN2C CDC42EP4 IRX4 VCF2 ILF2 DLD INTS7 CDC123 SLC41A2 RAB3A IGF1 MYO5C NFIX SMIM20 KLF15 GPR160 C4orf46 PTPRK ARHGAP22 MIS12 BCAR1 E2F1 KLHL35 CDYL RMI1 HGD GSTA2 HTATIP2 FAIM EGLN3 VKORC1L1 ATF5 ZBTB20 ECHS1 KCNK5 ACTB DIO1 CHRAC1 APRT TRIM24 ECI1 TNPO1 THRAP3 FBXL17 DCP2 ENAH QSOX1 TOP1 ADGRV1 IER5 SH3BP4 DEPDC1B POC1A RHBDF1 AKR1C1 RHOC SDC1 PPP4R3A TMBIM6 PDE4D BMI1 FASTK GLYATL2 SYNE2 DMBX1 APOBEC3B DTNA MYOZ1
